Source: Rummagene, which extracts columns of genes from supplementary tables. Genes are given as human symbols even where the study used another organism, and not in the table's order.

Genes (26): ABCC8, ACTG2, ASL, COQ2, DCLRE1C, F13A1, FOXF1, G6PD, HBG2, HRAS, IL2RG, KCNQ2, KMT2D, MECP2, MMACHC, MMUT, NODAL, PACS1, PCCB, PGM1, PPP2R5D, RIT1, SETD2, SLC19A3, TPM2, ZEB2
Column: jamanetwopen-e2254069-s001.pdf-2-Unnamed_3
Caption: Data Sharing Statement: See **Supplement 2**  eMethods. eTable 1. Comparison of sex, race, and ethnicity of 112 San Diego County (SD) infant deaths and 434 SD infant survivors who received WGS between 2015 and 2020eTable 2. Comparison of sex, race, and ethnicity of 46 SD infant deaths with genetic diseases and 114 SD infant survivors with genetic diseases by WGS between 2015 and 2020eTable 3. 131 single locus (Mendelian) genetic diseases identified by WGS in 114 of 434 SD infants who survivedeTable 4. Demographic and clinical characteristics of 112 SD infant deaths who received WGS and 199 SD infant deaths who did not receive WGS between 2015 and 2020eTable 5. Demographic and clinical characteristics of all SD infant deaths and the subset who had a Rady Children’s Hospital (RCH) electronic health record (EHR) between 2015 and 2019  Click here for additional data file

Genes (11): ASL, COQ2, DSP, EFHC1, F13A1, MMACHC, MMUT, NKX2-5, PCCB, PGM1, SLC19A3
Column: jamanetwopen-e2254069-s001.pdf-2-Unnamed_5

Genes (29): ABCC8, ALDH7A1, BCKDHB, CHD7, COL2A1, COL7A1, DOCK8, F5, FOXP3, GJA1, GNAI3, GREB1L, HRAS, INS, KCNQ2, KMT2D, NODAL, NSD1, PHKA2, POMT1, PRRT2, PTPN11, RET, SCN5A, SERPINA1, SLC6A8, TSC1, VWF, ZEB2
Column: jamanetwopen-e2254069-s001.pdf-3-HDAC8

Genes (9): ALDH7A1, BCKDHB, BRIP1, DOCK8, G6PC3, POMT1, PROS1, SERPINA1, SHOC2
Column: jamanetwopen-e2254069-s001.pdf-3-Unnamed_0

Genes (27): ACTB, ACTN2, APOB, ATM, BCKDHA, CHD4, CHD7, CSNK2B, F2, FLT4, G6PD, IGHMBP2, IKZF1, KAT6B, KMT2D, NOTCH1, PCCA, PKLR, PTPN11, RYR1, SCN2A, SI, SMN1, SNAP25, TBCD, TREX1, TUBB3
Column: jamanetwopen-e2254069-s001.pdf-4-ABCC2

Genes (14): ATM, BCKDHA, BRCA1, G6PD, IGHMBP2, KAT6B, MYBPC3, PCCA, PKLR, RYR1, SI, SMN1, TBCD, TREX1
Column: jamanetwopen-e2254069-s001.pdf-4-ABCC2_1

Paper: PMC9912130
